Paper: PMC8233694
Gene lists read by software from the paper's tables and supplementary files (Rummagene). Names were converted to human gene symbols, whatever the organism studied; row order is not kept.

Column: mmc4.xlsx-S6A_CD4_Iglike-Genename
Caption: CD4+ T cells from individuals with no functional variants yielded many differentially expressed genes (**Table S6**)  Table S6. Full dataset of differentially expressed genes and GO terms identified, related to Figure 5(A) Differentially expressed gene list for CD4+ or CD8+ T cells from individuals with CD101 variants in the Ig-like or cytoplasmic domains compared to individuals with no functional CD101 variants. (B) Gene ontology (GO) term enrichment analysis. See EXCEL file, individual tabs for A and B
Genes (471): AAR2, ABHD13, ABHD17B, ABT1, ABTB3, ACAT1, ACOT1, ADGRE2, AIM2, AJAP1, AKAP8, AKIRIN2, ALG13, APOL1, AREG, ARID5A, ARPC5, ARRDC2, ATP8A1, AVPI1, B4GALT1, BACH1, BAMBI, BCAS2, BCL10, BCL3, BCL6, BCLAF1, BHLHE40, BLK, BNIP1, BRF2, BST2, BTG2, BTG3, C12orf76, C14orf119, C1GALT1C1, C20orf204, C3orf38, CAVIN2, CCDC59, CCNH, CCNL1, CCR6, CCT5, CD101, CD200R1, CD83, CDC42SE1, CDK4, CDKN1A, CDKN2AIP, CELSR1, CEMIP2, CETN3, CFAP45, CHI3L2, CHMP1B, CHST10, CISH, CKAP4, CLK1, CLNS1A, CLP1, CMPK2, CNKSR1, CNNM4, CNOT6L, COA3, COL18A1, COPB2, COQ10B, COQ9, CORO6, COX19, CREM, CRIP2, CRNKL1, CRY2, CSRNP1, CST3, CTH, CX3CR1, CXCL16, CXCR4, CYP1B1, DBF4, DCTN6, DDIT3, DDX20, DDX60, DHCR7, DHFR2, DHRS3, DLL1, DNAJB1, DNAJB9, DSC1, DUSP10, DUSP16, DUSP2, DUSP4, DUSP8, DYNLL1, EDAR, EDRF1, EGR1, EGR2, EID3, EIF1, EIF1B, EIF2AK2, ELF1, ELL2, ENC1, EPAS1, EPGN, ERGIC2, ERRFI1, ETF1, ETV3, EXOSC5, EZR, FAM43A, FAM53C, FARSA, FASTKD5, FBXL3, FBXL8, FBXO33, FEM1B, FEM1C, FEN1, FOS, FOSB, FOSL2, FRAT1, FTH1, FURIN, FUT7, G3BP1, G3BP2, GABARAPL1, GADD45A, GADD45B, GALR2, GART, GBP1, GCC1, GFPT2, GIMAP1, GIMAP2, GIMAP4, GIMAP6, GIMAP7, GIMAP8, GJB6, GLRX, GMEB2, GNA15, GPA33, GPATCH3, GPR132, GPR15, GPR18, GPR25, GSPT1, GSTM1, GTF2B, H2AC6, HAUS3, HBP1, HERC6, HERPUD1, HLA-DQB1, HSPA13, HSPA5, IBA57, IDI1, IFI27, IFI35, IFI44, IFI44L, IFI6, IFIT1, IFIT3, IKZF5, IL27RA, IRF1, IRF2BP2, IRF7, IRS2, ISCA1, ISG15, ITPKB, ITPRIP, JMJD6, JMY, JOSD1, JUN, JUNB, JUND, KANSL2, KAT7, KBTBD2, KBTBD8, KDM2A, KDM6A, KLF11, KLF3, KLF5, KLHL26, KLRG1, KPNA2, LAMP3, LATS1, LEPROTL1, LLPH, LPAR6, LRIG1, LRRC32, LRRC8C, LUC7L3, LY6E, LYPD3, LYZ, LZTS3, MAFF, MAP3K8, MAPK1IP1L, MARVELD2, MASTL, MAT2A, MATK, MBIP, MCOLN2, MDGA1, MED21, MED9, MEF2D, METRNL, METTL13, MGAT4A, MIDN, MIEF1, MIER3, MIS12, MMP9, MON1A, MPEG1, MRM1, MRM3, MRPL44, MRPL47, MRPL54, MRPS18B, MSL2, MT-CO1, MTFP1, MUL1, MX1, MXI1, MYC, MYOM2, NAMPT, NAP1L5, NDUFA8, NECTIN2, NEXN, NFE2L2, NFIL3, NFKBIA, NFKBIE, NR1D2, NR3C1, NR4A1, NR4A2, NR4A3, NSMCE3, NUDT15, OAS2, OAS3, OASL, OLFM2, OSER1, OTUD1, P2RY10, PAQR8, PARP9, PARS2, PCDH1, PDE4D, PDP1, PELI1, PELI2, PF4, PFKFB3, PHF12, PIGA, PIK3R1, PLAGL2, PLAUR, PLEK, PLEKHF2, PLK2, PLK3, PLSCR1, PMAIP1, PNPLA8, POLH, POLR1F, PPBP, PPM1D, PPM1K, PPP1R15A, PPP1R15B, PPP1R16B, PRDM4, PRDX3, PSMA5, PTGDR2, PTGDS, PTGER4, PTS, PURB, RAB10, RAB30, RAMAC, RBM38, RBM7, REL, RFTN2, RGS1, RGS16, RGS2, RGS3, RHBDD2, RIGI, RIPK4, RLIM, RNF125, RNF138, RNF19A, RNF222, RNMT, RPA2, RPP25, RPP40, RSAD2, RSRC2, RUNX3, S100A11, S1PR1, SAMD9L, SAMSN1, SBDS, SC5D, SDCBP, SDE2, SDR42E1, SEC14L1, SEC14L2, SELENOK, SELPLG, SEMA4A, SERTAD1, SFRP5, SGK1, SH2D3C, SH3TC1, SIT1, SKIL, SLC25A29, SLC2A3, SLC7A5, SLF2, SLFN11, SLFN14, SLFN5, SMAD7, SMCO4, SNED1, SNIP1, SNN, SNRK, SPARC, SPATA2, SPDYE2, SRGN, SRSF7, ST6GAL1, ST6GALNAC1, STAT1, STX11, SYAP1, SYK, TADA1, TADA2B, TAMALIN, TENT5C, TFIP11, TGFBR2, TGFBR3, TGIF1, THBS1, TIPARP, TIPE2, TLE1, TMCC3, TMEM170B, TMEM185B, TMEM250, TMEM35B, TNFAIP3, TNFSF10, TOE1, TP53BP2, TP53INP2, TRAF4, TRAF6, TRIM61, TRIM69, TSPAN10, TTC21A, TUBB1, TUBB2A, TXLNA, TYMP, USP18, VEGFA, VPS18, VPS37B, WDR77, WHAMM, WNT7A, XAF1, XYLB, YES1, YPEL5, YTHDF3, ZBED4, ZBTB1, ZBTB10, ZBTB21, ZBTB24, ZBTB49, ZFAND2A, ZFAND5, ZFP36, ZIK1, ZNF134, ZNF136, ZNF14, ZNF165, ZNF184, ZNF256, ZNF267, ZNF317, ZNF331, ZNF350, ZNF394, ZNF408, ZNF551, ZNF595, ZNF622, ZNF669, ZNF689, ZNF830, ZNF845, ZSCAN25

Column: mmc4.xlsx-S6A_CD4_Cytoplasmic-Genename
Genes (52): ADGRG1, ADRB2, ARHGEF12, B4GALT1, BAIAP3, BLK, BTG3, C20orf204, CCR8, COL18A1, CREM, CX3CR1, CYP4F12, DUSP8, EPPK1, ERAP2, FCRL6, FGFBP2, FGR, GABARAPL1, GDPD5, GNLY, GPR15, GZMB, GZMH, HELZ2, HLA-DQB1, IFI44L, IFIT1, IFIT3, IL9R, KLF11, LGALS4, LILRB1, LMNA, MT-CO1, NCAPG2, NKG7, NLRP6, OSER1, PLEK, PRF1, PRSS23, PTGDR2, PTPN20, REG4, S100B, SLAMF7, SLC25A29, XAF1, ZEB2, ZNF154

Column: mmc4.xlsx-S6A_CD8_Iglike-Genename
Genes (599): ABI3, ABTB3, ACTA2, ACTG1, ADGRE2, ADNP2, AKAP5, AKAP8, ANTXR2, APEX2, APOBEC3B, APOBEC3F, APOL1, AREG, ARHGAP8, ARID5A, ARID5B, ARRDC2, ARVCF, ASCL2, ASF1B, ASTL, ATF3, ATF4, ATG16L1, ATG2A, ATRN, AURKB, AUTS2, AVPI1, B3GALNT1, B3GNT2, B3GNT7, B4GALT1, B4GALT4, BACH1, BAMBI, BCL3, BCL6, BHLHE40, BIRC3, BIRC5, BLK, BOK, BRCA1, BST2, BTBD19, BTG2, BTG3, BUB1, BUB1B, C14orf119, C14orf132, C16orf54, C1GALT1C1, C20orf204, C2orf42, C9orf72, CALY, CAVIN2, CBLL1, CCDC102A, CCDC28B, CCDC59, CCL3L1, CCNB1, CCNB2, CCNL1, CCR4, CCR6, CCT5, CD101, CD14, CD28, CD300E, CD38, CD4, CD40LG, CD82, CD83, CDC20, CDC42EP4, CDC45, CDCA5, CDK4, CDKN1A, CDKN2AIP, CELSR1, CEMIP2, CEP55, CERCAM, CETN3, CFAP45, CHI3L2, CHN1, CHST2, CIMAP1B, CIMIP2A, CISH, CITED2, CLK1, CLSPN, CMKLR1, CMPK2, CNOT6L, COL18A1, COPB2, COQ10B, CPNE7, CREM, CRNKL1, CRY2, CRYBG1, CSRNP1, CST3, CTBP2, CTLA4, CX3CR1, CXCL16, CXCL8, CXCR1, CXCR2, CXCR3, CXCR4, CYP2J2, CYTH3, DAB2, DAPK1, DBF4, DCPH1, DDIT3, DDX20, DDX60, DENND2D, DHCR24, DHRS3, DHX58, DIABLO, DKK3, DLGAP5, DLL1, DNAJB1, DNAJB9, DSCC1, DTL, DTX3L, DUSP10, DUSP2, DUSP4, DUSP8, E2F1, EAF1, EFR3B, EGFL7, EGR1, EGR2, EID3, EIF1, EIF2AK2, ELF1, ELL2, ENC1, ENPP5, EPSTI1, ERMN, ERN1, ERRFI1, ETF1, ETV3, EZR, F8A1, FAM43A, FAM53C, FASLG, FASTKD5, FBXL3, FBXO33, FBXO6, FCGR3A, FCRL6, FEM1B, FEM1C, FMN1, FOS, FOSB, FOSL2, FOXJ2, FOXP3, FRAT1, FRMD4B, FTH1, FZD3, G0S2, G3BP1, G3BP2, GAB2, GABARAPL1, GADD45A, GADD45B, GADD45G, GALR2, GATA6, GATM, GBP1, GCC1, GFPT1, GFPT2, GIMAP1, GIMAP4, GIMAP6, GIMAP8, GINS2, GJB6, GMEB2, GNA15, GNAL, GNG11, GPR132, GPR183, GPR25, GSTM1, GTF2B, GZF1, GZMB, H1-5, H2AC6, H2AX, H2BC17, HAUS3, HAVCR2, HBA2, HBP1, HELZ2, HERC6, HERPUD1, HEXIM1, HGH1, HIC2, HLA-DQA1, HLA-DQB1, HLA-DQB2, HNRNPLL, HOXA10, HSPA13, HSPA14, HSPA5, ID1, IDI1, IER2, IER3, IER5, IER5L, IFI27, IFI35, IFI44, IFI44L, IFI6, IFIT1, IFIT3, IFITM3, IFNGR1, IKZF5, IL12A, IL21R, IL27RA, IQCN, IRAK2, IRF2BP2, IRF7, IRS2, ISG15, ITGAD, ITPKB, ITPRIP, JCHAIN, JMJD6, JMY, JOSD1, JUN, JUNB, JUND, KANSL2, KAT7, KBTBD2, KBTBD8, KDM3A, KDM6A, KIF15, KIF2C, KIFC1, KIFC3, KIR2DL3, KIR3DL1, KIR3DL2, KLF11, KLF3, KLHL15, KLHL26, KLRF1, KPNA2, LAIR2, LAMP3, LGALS9, LMNA, LOC102724594, LRIG1, LRRC7, LRRC8C, LRRN3, LYPD3, LYZ, LZTS3, MAFB, MAFF, MAP3K8, MAPK1IP1L, MAPK6, MATN1, MBIP, MCM10, MCM3, MED11, MED20, MED21, MED26, MED9, MEF2D, METRNL, METTL13, MGAT4A, MIEF1, MKI67, MMP9, MON1A, MORN3, MRM1, MRM3, MRPL54, MRPS18B, MSH2, MSL2, MTFP1, MTHFSD, MUL1, MVB12B, MX1, MXI1, MYBL2, MYC, MYL9, MYOM2, NCAPG, NDUFAF1, NEDD4, NEK2, NFE2L2, NFKBIA, NFKBIE, NKX3-1, NLRP7, NMNAT1, NOD2, NR1D2, NR4A1, NR4A2, NR4A3, NT5M, NUDT15, NUP43, NXT1, OAS2, OAS3, OASL, OSER1, OSM, OTUD1, P2RY10, P2RY8, PAQR8, PARD6G, PARP10, PARP9, PARS2, PDE4B, PDE4D, PDGFRB, PDP1, PELI1, PELI2, PELO, PEX6, PF4, PFDN6, PFKFB3, PGRMC2, PHLDA1, PI16, PI4K2A, PIGA, PIK3R1, PKMYT1, PLAUR, PLCH2, PLEK, PLK1, PLK2, PLK3, PLOD1, PLPBP, PLSCR1, PLXND1, PMAIP1, PODN, POU3F1, PPBP, PPIL1, PPM1D, PPM1M, PPP1R15A, PPP1R16B, PRDX3, PRF1, PRSS57, PSMA5, PTGER4, PTS, RAB26, RAD51, RAP2A, RASD1, RASIP1, RBM38, REL, RELL1, RFTN2, RGCC, RGS1, RGS16, RGS2, RGS3, RIGI, RLIM, RND1, RNF103, RNF6, RRM2, RSAD2, RUNX2, S100A8, S100A9, S100B, S1PR1, SAMD9, SAMD9L, SAMSN1, SBDS, SC5D, SCART1, SDCBP, SDE2, SEC14L1, SEC14L2, SELENOK, SEMA4A, SERTAD1, SERTAD3, SESTD1, SETD7, SGCD, SGK1, SH2D1B, SH2D3C, SH3BGRL2, SIPA1L2, SKIL, SLC1A5, SLC25A20, SLC25A29, SLC25A30, SLC29A1, SLC2A3, SLC38A2, SLC7A1, SLC7A5, SLFN11, SMAD7, SMC2, SMG8, SNAI1, SNIP1, SNN, SNRK, SOCS1, SORBS1, SPARC, SPATA2, SPOCK2, SPON2, SPTY2D1, SRSF7, SSTR3, ST8SIA6, STAT1, STAT2, STMN1, STYXL1, TAMALIN, TAP1, TASL, TBXA2R, TENT5C, TFRC, TGIF1, THBS1, TIPARP, TIPE2, TK1, TMCC3, TMEM185B, TMEM250, TMEM39A, TNF, TNFAIP3, TNFRSF10B, TNFRSF9, TNFSF9, TOE1, TOR4A, TP53BP2, TP53INP2, TRAF4, TRAF6, TREML1, TRIM69, TRPM2, TSC22D2, TSHZ2, TSPAN10, TSPYL1, TSPYL2, TTC38, TUBB1, TUBB2A, TUBB4B, TULP2, TYMP, TYMS, U2AF1, UBE2S, UHRF1, ULBP2, UPB1, USF1, USP12, USP18, VPS35, VPS37B, VSIG10L, WHAMM, WHRN, WNT1, WNT11, XAF1, YPEL5, YTHDF3, ZBED4, ZBTB1, ZBTB10, ZBTB16, ZBTB21, ZBTB49, ZC3H12A, ZDBF2, ZFAND2A, ZFAND5, ZFP36, ZIK1, ZNF134, ZNF136, ZNF14, ZNF184, ZNF256, ZNF285, ZNF317, ZNF331, ZNF350, ZNF394, ZNF408, ZNF416, ZNF429, ZNF532, ZNF551, ZNF571, ZNF614, ZNF689, ZNF691, ZNF775, ZNF845, ZSCAN25

Column: mmc4.xlsx-S6A_CD8_Cytoplasmic-Genename
Genes (136): ACKR3, AREG, ARHGEF12, ARVCF, ASTL, BCL3, BNC2, BTG3, C16orf54, C20orf204, CATSPER1, CCR4, CD160, CD300E, CHI3L2, CISH, CLEC12A, CMKLR1, CMPK2, COL18A1, CPXM1, CREM, CSRNP1, CTBP2, CTLA4, CXCL16, CXCR2, CYBRD1, CYP2J2, DDX60, DKK3, DUSP2, DUSP4, EGFL7, EGR1, EPHA4, EPSTI1, ERAP2, ETV7, FCER1G, FCGR3A, FGL2, FHAD1, FOSB, G0S2, GADD45A, GADD45G, GAS6, GPR183, GPR25, GZMB, GZMK, HAVCR2, HELZ2, HES4, HLA-DQA1, HLA-DQB1, HLA-DQB2, HLA-DRB1, HOXA10, IFI44, IFI44L, IFIT1, IFIT3, IGFBP4, IGFBP7, IRF7, ITGAX, JUNB, KIFC3, KIR2DL1, KIR2DL3, KIR2DL4, KIR3DL2, KLRF1, KPNA2, KRT1, LAIR2, LGALS4, LILRB1, LRRN3, MAFF, MAN2C1, MDGA1, MX1, MYOM2, NCAPG2, NLRP6, NME8, NPDC1, NR4A2, NR4A3, OSER1, OTOF, P2RY10, PCDH1, PDCD1, PDE4B, PDGFRB, PELI1, PFKFB3, PIK3R1, PLK2, PLK3, PPP1R14C, PRSS57, PTGDS, RASD1, RFX2, RGS1, RHOBTB3, RSAD2, SEMA4A, SH2D1B, SH3TC1, SIGLEC7, SLC25A29, SMAD1, SSTR3, ST8SIA6, SYK, TAMALIN, TBXA2R, THEMIS2, TKTL1, TNF, TNFAIP3, TNFRSF18, TNFRSF9, TNFSF9, TYROBP, UTS2, VCAM1, VIT, XAF1, ZNF331
